Gene lists read by software from the paper's tables and supplementary files (Rummagene). Names were converted to human gene symbols, whatever the organism studied; row order is not kept.

Genes (9): DUOX1, DUOX2, DUOXA2, GLIS3, IGSF1, PAX8, TG, TPO, TSHR
Column: 1008-9292-2023-52-6-683-s001.docx-0-基因
Caption: 97例CH患儿检出DUOX2基因变异67例，TG基因变异12例，TPO基因变异10例，TSHR基因变异9例，DUOXA2基因变异4例，DUOX1基因变异2例，GLIS3、IGSF1和PAX8基因各1例，其中10例CH患儿发生双基因变异。DUOX2变异检出率最高达69%，检出44种变异，其中c.3329G>A（p.R1110Q）、c.1588A>T（p.K530X）、c.2654G>A（p.R885Q）和c.4027C>T（p.L1343F）分别占18.2%、17.3%、6.4%和5.4%。TG检出14种变异，检出率为12.4%；TPO检出12种变异，检出率为9.7%，其中c.2268dupT（p.E757X）是TPO基因最常见的变异，占39.0%；TSHR检出12种变异，检出率为9.0%，其中c.1574T>C（p.F525S）最常见，占20.0%；DUOXA2检出3种变异，c.738C>G（p.Y246X）占50.0%。见**附表1**  本文附表见电子版。

Paper: PMC10764193
